Paper: PMC8132442
Gene lists read by software from the paper's tables and supplementary files (Rummagene). Names were converted to human gene symbols, whatever the organism studied; row order is not kept.

Column: 13046_2021_1971_MOESM12_ESM.docx-0-SERT
Caption: Gene-specific primers were purchased from Sangon, and the sequences are shown in supplementary (Table **1**)  Additional file 12: Table S1. Primer sequence
Genes (7): SLC1A5, SLC7A5, IDO1, TPH1, TDO2, GAPDH, AFMID
